Source: Rummagene, which extracts columns of genes from supplementary tables. Genes are given as human symbols even where the study used another organism, and not in the table's order.

Genes (13): AQP6 AQP8 AQP10 AQP5 MIP AQP9 AQP4 AQP7 AQP1 AQP12A AQP3 AQP2 AQP11
Column: ijms-23-01388.nxml--Aquaporin
Caption: of cell–cell adhesion; and regulation of the plasma membrane abundance of other membrane proteins (**Table 1**)  AQP classification with permeant substrates and main sites of expression. Chromosome location and water permeability data adapted from [69]. Asterisks (*) highlight permeability results that are controversial or not yet accepted as readily reproducibleOrthodox (classical) AQPsAQP0AQP1AQP2AQP4AQP5AQP6AQP8AquaglyceroporinsAQP3AQP7AQP9AQP10Unorthodox AQPs/S-aquaporinsAQP11AQP12

Paper: PMC8836214
